Source: Rummagene, which extracts columns of genes from supplementary tables. Genes are given as human symbols even where the study used another organism, and not in the table's order.

Genes (23): FOXG1, BDNF, NRCAM, PPARG, ITIH3, S100A14, PLP1, STMN2, FGF4, TEAD1, ACSS2, FGF1, C7, CFI, EPCAM, AMOTL2, SIRT3, CACNA1C, NGFR, AGR2, AGER, PAX6, MOB1B
Column: Table1.XLSX-Sheet1-candidate_genes

Paper: PMC11408200
